Paper: PMC5106008
Gene lists read by software from the paper's tables and supplementary files (Rummagene). Names were converted to human gene symbols, whatever the organism studied; row order is not kept.

Column: pone.0166120.s003.docx-0-Reference_Gene
Caption: a TaqMan® Gene Expression Master Mix, primers and probes provided by Applied Biosystems. The **S1 Table**  TaqMan-based gene expression assays references used to mRNA expression analysis for the 7 candidate reference genes.(DOCX)  Click here for additional data file
Genes (7): ACTB, HPRT1, TBP, GAPDH, SDHA, B2M, CA9
